Gene lists read by software from the paper's tables and supplementary files (Rummagene). Names were converted to human gene symbols, whatever the organism studied; row order is not kept.

Genes (168): ABCD1, ACOX1, ACTG1, ADAMTSL2, ADCY5, AHI1, AIFM1, ALDH3A2, ALG13, ARHGEF9, ARID1B, ARID2, ARX, ASXL1, ASXL3, ATL1, ATP1A2, ATP1A3, ATP2A1, ATRX, BCS1L, BLTP1, BPTF, BRAT1, CACNA1A, CACNA1B, CAMK2A, CASK, CDH7, CDT1, CEP152, CEP290, CFTR, CHD4, CHRNB1, CNOT1, COG5, COL2A1, COL4A1, COL6A1, COL6A2, COX15, CTNNB1, CUL7, CYFIP2, CYP7B1, DHDDS, DHX30, DHX37, DLG4, DMD, DNM1L, DOCK6, DYNC1H1, DYSF, ERCC2, ERCC6, FARSA, FBXO11, FGF12, FOXG1, FTL, GCH1, GDAP1, GLB1, GNAO1, GNB2, GRIN1, GRIN2B, GRIN2D, H1-4, HBB, HDAC8, HEXA, HK1, HNRNPU, HUWE1, IARS2, IL1RAPL1, JAG1, KAT6A, KCNB1, KCNQ2, KIF1A, KMT2A, KMT2B, KMT2C, KMT2D, LAS1L, LMNA, LONP1, MECP2, MED13L, MFN2, MLYCD, MN1, MTOR, MYH7, NALCN, NARS2, NEB, NEXMIF, NFIX, NIPBL, NKX2-1, OGT, PCDH19, PDHA1, PIEZO1, PIGN, PIGO, PIGT, PIK3CA, PLP1, PMM2, POLR2A, POLR3A, PRUNE1, PRX, PTEN, RARB, RECQL4, REEP1, RYR1, SCN1A, SCN2A, SCN4A, SETBP1, SGCE, SGSH, SIAH1, SLC16A2, SLC2A1, SMAD4, SMARCA4, SMARCB1, SMC1A, SMC3, SMN1, SON, SOS2, SPAST, SPG11, SPTAN1, SPTBN2, SRCAP, STX1B, SUZ12, SYNGAP1, SZT2, TCF4, TH, TIMM8A, TNNT1, TOR1A, TRIO, TTN, TUBB4A, UBA1, UBE3A, USP9X, VPS13D, VRK1, WDFY3, WDR81, ZC4H2, ZMYND11, ZNF148
Column: 13023_2022_2520_MOESM1_ESM.xlsx-Sheet1-Gene
Caption: (CMA, 55 tests), single-gene testing (54 tests), target gene panel sequencing (57 tests), ES (4**1**)  Additional file 1. Detailed information of genetically confirmed patients

Paper: PMC9548182
